Paper: PMC3766266 (part 12 of 105)
Gene lists read by software from the paper's tables and supplementary files (Rummagene). Names were converted to human gene symbols, whatever the organism studied; row order is not kept.

Column: 1476-4598-12-70-S6.xlsx-c2_all_v3_1_symbols_7ARACNE_FAe-LDHAL6A
Caption: algorithms have been developed, and in the current study we chose the ARACNE algorithm [2**6**]  Additional file 6Gene networks used for GSEA analysis. The table presents the gene network members of all c2 curate gene sets (4850 in total) from MSigDB (www.broadinstitute.org/gsea/msigdb), and seven ARACNE gene networks used in the GSEA analyses  Click here for file
Genes (2416): AAAS, AARS1, ABCA1, ABCA2, ABCA7, ABCB1, ABCC1, ABCC8, ABCD2, ABCG1, ABCG2, ABCG4, ABCG5, ABHD14B, ABI2, ABO, ABR, ABRACL, ACADSB, ACAN, ACAP2, ACBD3, ACD, ACER2, ACHE, ACKR1, ACSL1, ACSL6, ACSM3, ACTA1, ACTA2, ACTMAP, ACTN1, ACTN2, ACTN4, ACTR2, ADA, ADAM12, ADAM19, ADAM8, ADCY2, ADCY3, ADCY7, ADCY8, ADCY9, ADD1, ADD2, ADD3, ADGRB2, ADGRF1, ADGRG2, ADGRV1, ADH5, ADM, ADORA1, ADORA2B, ADPRS, ADRB2, AGER, AGO2, AGPAT5, AGT, AGTR1, AIMP1, AK3, AK4, AKAP12, AKAP8, AKAP9, AKR1B1, AKR1C3, AKT1, AKT1S1, AKT2, AKT3, AKTIP, ALAS1, ALDH1A1, ALDH1B1, ALDH1L1, ALDH2, ALDH3A2, ALDH3B2, ALDH4A1, ALDH9A1, ALDOA, ALDOC, ALG11, AMACR, AMD1, AMDHD1, AMIGO2, AMN, AMPD3, AMT, ANAPC11, ANAPC15, ANGPTL2, ANK3, ANKRD1, ANKRD26, ANTXR1, ANXA1, ANXA13, ANXA3, ANXA5, AP2A1, AP2A2, AP2B1, AP2S1, APBA3, APBB1, APBB2, APIP, APOC2, APOD, APOE, APOL6, AQP2, AQP3, AQP4, ARAP1, AREG, ARF1, ARF4, ARF6, ARHGAP35, ARHGAP45, ARHGEF1, ARHGEF11, ARHGEF18, ARHGEF3, ARHGEF6, ARHGEF9, ARIH2, ARL17A, ARL4A, ARL4C, ARL6IP1, ARL6IP5, ARMC9, ARNT, ARPC2, ARRB2, ARRDC2, ASAP2, ASB6, ASB9, ASCL1, ASCL2, ASNS, ASRGL1, ASS1, ASTE1, ATF1, ATF3, ATG4A, ATM, ATP10A, ATP10D, ATP11C, ATP13A3, ATP1A1, ATP1B1, ATP5F1C, ATP5F1E, ATP5MC2, ATP5MC3, ATP5MF, ATP5MG, ATP6AP1, ATP6V0A4, ATP6V0C, ATP6V0D1, ATP6V1B2, ATP6V1G1, ATP8A1, ATP8A2, ATR, ATRN, ATXN1, AURKA, AXIN1, AZIN1, B2M, B3GALNT1, B3GAT1, B3GNT5, B4GALNT2, B4GALT1, B4GALT2, B4GALT4, BACH1, BACH2, BAD, BAG2, BAG6, BAK1, BAMBI, BARD1, BASP1, BBC3, BBLN, BBX, BCAP29, BCAR3, BCL11A, BCL2A1, BCL2L1, BCL7B, BCR, BCS1L, BEND5, BEX3, BHLHE22, BIRC2, BIRC5, BLK, BLOC1S3, BMI1, BMP5, BMP8A, BMPR1B, BNIP3, BNIP3L, BORCS8, BPHL, BPI, BPIFA1, BPNT2, BRAF, BRCA1, BRIP1, BRWD1, BSCL2, BTBD3, BTC, BTG2, BTK, BTLA, BTN3A3, BUB1B, BUB3, BYSL, BZW2, C11orf58, C12orf57, C14orf119, C1QB, C1S, C1orf116, C2CD3, C2CD4A, C3, C3AR1, C6, C7, C9orf40, CA10, CA2, CA4, CA6, CABIN1, CABYR, CACNA1C, CACNA1I, CACNA2D1, CACNB3, CADM1, CADPS, CALCB, CALCOCO1, CALD1, CALHM6, CALM2, CAMK1, CAMK2A, CAMK2B, CAMK2D, CAMK2G, CAMK4, CAMKK1, CAMP, CANX, CAPG, CAPN2, CAPN3, CARD10, CARD9, CASP1, CASP3, CASP4, CASP5, CASP7, CASP8AP2, CASP9, CAT, CAV1, CAV2, CAVIN1, CAVIN2, CBFB, CBL, CBLB, CBR3, CBR4, CBS, CBX1, CBX3, CBX5, CCDC12, CCDC121, CCDC191, CCDC69, CCDC71L, CCDC88A, CCDC97, CCHCR1, CCKAR, CCL14, CCL16, CCL19, CCL20, CCL27, CCL28, CCL3, CCL7, CCN1, CCN2, CCN5, CCNA2, CCND3, CCNE2, CCNF, CCNG1, CCNG2, CCNJ, CCNJL, CCNO, CCNT1, CCPG1, CCR1, CCR4, CCR5, CCT4, CCT5, CCT7, CD14, CD151, CD24, CD247, CD274, CD302, CD34, CD4, CD44, CD48, CD52, CD59, CD74, CD79A, CD79B, CD81, CD86, CD8A, CD8B, CD9, CDC14B, CDC20, CDC25A, CDC25B, CDC25C, CDC27, CDC34, CDC42EP2, CDC50A, CDC6, CDCA3, CDH1, CDK11A, CDK2, CDK4, CDKN1B, CDKN2C, CDV3, CEACAM5, CEBPB, CEBPZ, CENPA, CENPB, CENPF, CENPN, CENPP, CENPT, CENPU, CEP250, CEP55, CEP70, CEP89, CES2, CFAP57, CFB, CFLAR, CH25H, CHAC1, CHAC2, CHCHD10, CHCHD5, CHD1L, CHEK1, CHGB, CHI3L1, CHLSN, CHMP2B, CHMP4C, CHN1, CHN2, CHORDC1, CHRM3, CHRNA6, CHRNB2, CHST1, CHST2, CHSY3, CHTF8, CHUK, CIBAR1, CIDEC, CILK1, CKAP4, CKMT2, CKS2, CLCA2, CLCN2, CLCN4, CLDN15, CLDN2, CLDN7, CLEC2D, CLEC4E, CLIC1, CLIC3, CLIC4, CLIP1, CLK1, CLN3, CLTC, CLTCL1, CLU, CMC4, CMTM4, CNIH1, CNOT2, CNOT4, CNOT7, CNOT9, CNTN1, COA1, COA3, COA7, COBLL1, COL10A1, COL11A1, COL11A2, COL1A1, COL1A2, COL4A1, COL4A2, COL4A4, COL4A5, COL5A1, COL5A2, COL5A3, COL6A1, COL6A2, COL8A1, COP1, COPS2, COPS7A, COPZ2, COQ2, COQ5, CORO2A, COTL1, COX11, COX5A, COX6A2, COX6C, COX7B, COX7C, COX8C, COXFA4L3, CP, CPD, CPE, CPEB4, CPNE3, CPSF2, CPSF6, CPT1B, CPT2, CR2, CREB1, CREB5, CREBBP, CREBL2, CREM, CRH, CRHR2, CRK, CRKL, CRYAB, CSAD, CSE1L, CSF1, CSF2, CSF2RB, CSGALNACT1, CSK, CSN3, CSNK1D, CSNK1E, CSNK1G1, CSNK1G2, CSRNP1, CSRP1, CSRP2, CST3, CST6, CSTB, CSTF1, CSTF3, CSTPP1, CT45A5, CTBP1, CTBP2, CTC1, CTCF, CTDSP1, CTH, CTHRC1, CTLA4, CTNNA1, CTNNA2, CTNNBIP1, CTNS, CTPS1, CTSA, CTSL, CTSO, CTSS, CTSW, CTTN, CX3CR1, CXADR, CXCL10, CXCL12, CXCL14, CXCL2, CXCL3, CXCL8, CXCL9, CXCR4, CYBA, CYBB, CYCS, CYFIP2, CYGB, CYLD, CYP11A1, CYP1B1, CYP24A1, CYP2A13, CYP2C19, CYP2W1, CYP3A4, CYP3A7, CYP4A11, CYP4V2, CYRIA, CYSLTR1, CYTH1, CYTH3, DAAM2, DACH1, DAG1, DAP, DAPK2, DAZ4, DAZL, DBI, DBP, DCAF1, DCAKD, DCBLD1, DCBLD2, DCLK1, DCTN1, DCTN2, DCXR, DDAH1, DDC, DDHD2, DDIT4, DDOST, DDX17, DDX39A, DDX5, DDX60, DDX60L, DEFB1, DEFB123, DEFB132, DEGS1, DENND2B, DENND4C, DEPP1, DERL1, DFFB, DGCR2, DGKA, DGKB, DHFR, DHRS3, DIABLO, DIP2C, DIPK2A, DKC1, DKK1, DLC1, DLD, DLGAP5, DLL3, DMAC2, DMD, DMKN, DMPK, DNAJB1, DNAJB5, DNAJB9, DNAJC7, DNASE1L3, DNM1, DNM2, DNM3, DNMBP, DOCK4, DOCK6, DOHH, DPH2, DPM1, DPM3, DPT, DRC4, DSC3, DSCAM, DSG2, DSP, DST, DTX2, DUS3L, DUSP1, DUSP10, DUSP2, DUSP4, DUSP5, DUSP6, DYNC1I1, DYNC1LI1, DYNC1LI2, DYNLT1, DYNLT4, DYRK2, E2F2, E4F1, EAPP, EBF3, ECM1, ECSCR, ECT2, EDF1, EDN2, EDNRA, EDNRB, EEF1A1, EEF1G, EEF2, EFEMP1, EFNA2, EFNA5, EFNB1, EFNB2, EFNB3, EGFR, EGLN3, EGR1, EGR3, EHF, EHHADH, EIF1B, EIF2AK2, EIF2S1, EIF3B, EIF3E, EIF3L, EIF4A1, EIF4E, EIF4G1, ELANE, ELAPOR1, ELAVL1, ELF4, ELK1, ELL2, ELMO1, ELMO2, ELOA, ELOVL1, ELOVL2, ELOVL5, EMP1, EMP2, EMP3, ENDOU, ENO1, ENO2, ENPP1, ENPP2, ENTPD6, ENTPD8, ENTREP3, EPB41L3, EPHA2, EPHA5, EPRS1, ERBB2, ERBB3, ERBB4, ERC1, ERCC1, ERCC2, EREG, ERG, ERRFI1, ESR1, ESRP2, ESYT2, ETF1, ETS1, ETS2, ETV4, EVA1B, EVX1, EXOC1, EXOC3, EXOSC5, EXTL3, EYS, F13A1, F2RL1, F2RL3, F8, FAABTP, FABP5, FAM107A, FAM117A, FAM131A, FAM13A, FAM13B, FAM204A, FAM209A, FAM241A, FAM81A, FANCA, FANCB, FANCI, FASLG, FASN, FBP2, FBXO11, FBXW11, FBXW2, FBXW7, FCER1G, FCGR2B, FCGR3A, FCHSD2, FEM1C, FEN1, FERMT2, FFAR2, FGD4, FGF1, FGF17, FGF20, FGF4, FGF5, FGFBP1, FGFR1, FGFR2, FGFR4, FHL1, FIG4, FKBP11, FKBP3, FLNA, FLNC, FLT1, FLT3, FLT3LG, FLVCR1, FLVCR2, FMO5, FNTA, FOS, FOXA2, FOXD3, FOXE1, FOXJ1, FOXM1, FOXO3, FRAT2, FRMD4B, FRY, FRZB, FTH1, FTO, FUT7, FUT8, FUT9, FXR2, FXYD5, FYN, FZD2, FZD6, FZD7, G6PC1, G6PC3, GAB1, GAB2, GABPB1, GABRA3, GABRA6, GAD1, GADD45A, GADD45B, GADD45G, GAGE1, GALK1, GALNS, GALNT1, GALNT13, GALNT4, GALNTL6, GAP43, GAPDH, GAS2, GAS2L2, GAS6, GATA3, GBA3, GBE1, GCDH, GCGR, GCNT2, GDF15, GDI1, GEM, GFAP, GFER, GGH, GIT2, GJB1, GJB4, GLDN, GLG1, GLIPR2, GLO1, GLOD4, GLRX, GLUL, GMDS, GMFG, GMNN, GMPS, GNA11, GNA15, GNAI1, GNAI2, GNAQ, GNAS, GNAZ, GNB3, GNB4, GNG12, GNG3, GNG7, GNPAT, GORAB, GORASP2, GOSR1, GP5, GPAA1, GPANK1, GPAT2, GPATCH8, GPC5, GPD1L, GPLD1, GPR135, GPR137, GPR155, GPR63, GPRC5A, GPT, GPX2, GRB14, GRB2, GRB7, GRIA1, GRIA2, GRID2, GRIK2, GRIN2D, GRK2, GSK3A, GSTA1, GSTA2, GSTA3, GSTM1, GTF2B, GTF2F2, GTF2H2, GTF3C1, GUCD1, GUK1, GULP1, GYG1, H1-0, H1-10, H2AC18, H2AC6, H2AC7, H2AX, H2BC12, H2BC13, H2BC5, HACL2, HADH, HADHB, HARS2, HAS2, HBA1, HBA2, HBB, HBEGF, HCFC1R1, HDAC4, HDAC6, HELLS, HERPUD1, HES1, HEXB, HGF, HIC2, HIF1A, HIVEP1, HJURP, HK2, HK3, HLA-DPA1, HLA-DQA1, HLA-DQB1, HLA-E, HLA-G, HMGA1, HMGB1, HMGB2, HMGB3, HMGN1, HMMR, HMOX1, HNF1A, HNF4A, HNMT, HNRNPA3, HNRNPH3, HNRNPM, HNRNPR, HOMER3, HOPX, HOXA10, HOXA11, HOXA7, HOXB3, HOXB4, HOXC4, HOXC6, HPN, HPRT1, HPS1, HRAS, HS3ST1, HSD11B1, HSD11B2, HSD17B10, HSF4, HSPA12B, HSPA1A, HSPA1L, HSPA4, HSPA5, HSPA8, HSPB2, HSPB7, HSPB8, HSPD1, HSPE1, HSPH1, HTR1F, IAPP, IBSP, ICAM1, ICAM2, ICAM4, ID1, ID3, IDE, IDH2, IDI1, IDO1, IDS, IFFO2, IFI27, IFI30, IFI35, IFI44, IFI6, IFIT1, IFIT2, IFIT3, IFITM1, IFNA10, IFNA7, IFNGR1, IFNGR2, IFT25, IGF1, IGF2BP2, IGFBP3, IGFBP4, IGFBP5, IGFBP7, IGSF21, IKBKB, IKBKE, IKZF1, IL10RA, IL10RB, IL13RA1, IL16, IL17RA, IL17RB, IL18, IL1A, IL1RAP, IL2, IL23A, IL24, IL27RA, IL2RB, IL4, IL4I1, IL6, IL6ST, IL7R, IMPA1, IMPA2, IMPACT, INHBB, INMT, INPP1, INPP5E, INPPL1, INSM1, INSR, INTS7, IPCEF1, IPO5, IQCK, IQSEC1, IQSEC2, IRAK4, IRF1, IRF7, IRF8, ISG15, ISLR, ISYNA1, ITGA3, ITGA7, ITGAL, ITGAV, ITGAX, ITGB1, ITGB2, ITGB4, ITGB5, ITGB8, ITIH1, ITIH5, ITM2B, ITM2C, ITPR3, JADE1, JAG1, JAG2, JAKMIP2, JAM2, JARID2, JUN, JUNB, JUND, KANK4, KAT2A, KAT6A, KCNG1, KCNJ15, KCNJ16, KCNJ3, KCNJ9, KCNK18, KCNK5, KCNMA1, KCNS3, KCNT1, KDELR2, KDM4B, KDR, KGD4, KIAA0232, KIAA0408, KIF18A, KIFBP, KIFC1, KIR2DS2, KIR3DL1, KIT, KLF6, KLHDC8A, KLHL13, KLHL24, KLK12, KLK2, KLK6, KLRC3, KMO, KMT2A, KPNA1, KPNA4, KRAS, KRT17, KRT18, KRT4, KRTAP4-3, LAMA3, LAMA4, LAMB1, LAMC1, LAMC2, LARP4, LARP6, LAT2, LCK, LCN2, LCORL, LDHA, LDHB, LDLRAD4, LEFTY1, LGALS1, LGALS3, LGR4, LHX2, LIAS, LIF, LIG1, LILRA1, LIN28A, LIN37, LOX, LOXL2, LPA, LPCAT3, LPL, LRCH1, LRFN4, LRIG3, LRP4, LRP6, LRRC17, LSR, LST1, LTBP1, LTBP3, LTBP4, LTF, LTV1, LUZP1, LXN, LY75, LY86, LY96, LYRM4, LYSET, LYST, LZTR1, LZTS1, MAB21L1, MAFB, MAGEA3, MAGED2, MAK, MAML3, MANBAL, MAOA, MAOB, MAP1B, MAP2, MAP2K1, MAP2K2, MAP2K4, MAP2K5, MAP2K6, MAP2K7, MAP3K1, MAP3K14, MAP3K7, MAP3K8, MAP4K2, MAPK1, MAPK11, MAPK14, MAPK3, MAPK6, MAPK7, MAPK8, MAPKAPK2, MAPRE2, MAPT, MARCKS, MARVELD2, MAS1, MASP1, MATN2, MBNL1, MCAT, MCL1, MCM10, MCM2, MCM3, MCOLN1, MDH2, MDK, MDM2, ME1, MECOM, MED1, MED15, MED19, MED21, MED31, MEF2A, MEF2C, MEF2D, MEIS1, METTL3, MEX3B, MEX3D, MFAP2, MFF, MFGE8, MGAT5B, MGP, MIA2, MIF, MIMS2, MINPP1, MKI67, MKNK2, MLF1, MLH1, MMP10, MMP12, MMP14, MMP15, MMP17, MMP25, MMP7, MMP9, MMRN1, MNAT1, MNT, MOAP1, MOB3A, MOB3B, MORC3, MPO, MPP2, MPP7, MPRIP, MPZL2, MRPL19, MRPL34, MRPL35, MRPL48, MRPS11, MRPS15, MS4A1, MSLN, MSN, MSR1, MT-CO1, MT-ND1, MT-ND4L, MT1A, MT1E, MT1F, MT1X, MT2A, MTA1, MTA2, MTHFD2, MTMR1, MTOR, MTR, MTRES1, MTUS1, MTX2, MVK, MVP, MXD4, MXRA5, MYBBP1A, MYC, MYCN, MYD88, MYH2, MYH8, MYL2, MYL4, MYO5A, MYOF, MYOM3, N4BP2L2, NAA50, NAB2, NABP1, NAGS, NAMPT, NAT1, NBN, NCAN, NCAPH, NCBP2, NCF2, NCF4, NCOR1, NCOR2, NCR1, NDN, NDP, NDRG1, NDRG4, NDST1, NDUFA1, NDUFA2, NDUFS3, NEBL, NECTIN4, NEFM, NEIL2, NEK2, NELL2, NET1, NETO2, NEU1, NEU4, NEURL1, NEUROG2, NF1, NFATC3, NFIX, NFKB1, NFKB2, NFKBIA, NFKBIE, NFKBIZ, NFYB, NGF, NID1, NKD2, NKX2-1, NKX3-1, NLRC4, NMB, NME1, NME2, NNAT, NNT, NOA1, NOD2, NOL12, NOP53, NOP56, NOP58, NOS2, NOTCH1, NOTCH4, NPEPPS, NPPA, NPR1, NPTN, NPTX2, NR1H3, NR1I3, NR2F1, NR2F2, NR3C1, NR4A1, NR4A3, NRBF2, NRBP2, NRCAM, NREP, NRG1, NRGN, NRK, NRP1, NT5DC1, NT5DC3, NTF3, NTN4, NTRK2, NUBP1, NUCKS1, NUCLEOLIN, NUDC, NUDT3, NUDT4, NUDT6, NUF2, NUP107, NUP155, NUP214, NUP35, NUP62, NUSAP1, OAS1, OASL, OCIAD2, ODC1, OLFM1, OR12D2, OR2AT4, OR2W3, OR4D2, OR51B2, ORC1, ORC3, ORC6, OSBPL1A, OSBPL3, OSR1, OTC, OXT, P2RX3, P3H2, P4HB, PABPC1, PABPN1, PACSIN3, PADI2, PAFAH1B1, PAG1, PAK1, PAK2, PAK3, PAK5, PALM2AKAP2, PALMD, PANK4, PAPSS2, PARD6A, PARPBP, PARS2, PAWR, PAX2, PAX6, PBK, PBX1, PC, PCBD1, PCDH11X, PCDH8, PCDH9, PCDHA9, PCDHGA1, PCK1, PCK2, PCNA, PCSK1, PCSK1N, PCSK4, PCTP, PDCD10, PDE10A, PDE1C, PDE4B, PDE4DIP, PDE6A, PDE7A, PDGFB, PDGFC, PDGFD, PDGFRA, PDGFRL, PDIA4, PDIA6, PDK4, PDLIM4, PDP1, PDPK1, PDS5A, PDXP, PEA15, PECAM1, PELI2, PENK, PER3, PEX11G, PEX3, PFAS, PFDN2, PFKFB2, PFKP, PFN1, PGD, PGP, PHB1, PHF14, PHGDH, PHKB, PHLDA1, PHLDA3, PHLPP1, PHYH, PI4K2A, PI4KB, PIGB, PIGN, PIGR, PIH1D1, PIK3CA, PIK3CB, PIK3R1, PIK3R2, PIK3R3, PIK3R5, PIMREG, PIN1, PIP5K1A, PITPNB, PKIB, PKIG, PKMYT1, PLA2G2A, PLA2G2C, PLA2G2D, PLA2G4A, PLA2G4B, PLA2G5, PLA2G6, PLA2G7, PLAC8, PLAGL1, PLAU, PLCB3, PLCD4, PLCG1, PLCG2, PLD1, PLD4, PLEC, PLEKHB2, PLEKHG4, PLEKHS1, PLG, PLOD2, PLS3, PLTP, PLXNB2, PLXNC1, PMCH, PMEPA1, PMP22, PNLIPRP1, PNN, PNPT1, PNRC1, PNRC2, POLA1, POLA2, POLD1, POLD2, POLD3, POLDIP2, POLE2, POLG, POLR1C, POLR2A, POLR2C, POLR2D, POLR2E, POLR2F, POLR2J, POLR2K, POLR2L, POLR3C, POLR3F, POM121, POMC, POSTN, POTED, POU2F3, POU3F4, POU6F1, PPA1, PPARA, PPARG, PPARGC1A, PPBP, PPFIA1, PPFIA4, PPIA, PPIL2, PPL, PPM1F, PPP1CA, PPP1CB, PPP1CC, PPP1R14B, PPP1R15A, PPP1R3A, PPP2CA, PPP2R1A, PPP2R1B, PPP2R3A, PPP2R3B, PPP2R5C, PPP2R5D, PPP3CA, PPP4C, PPT2, PRAG1, PRAME, PRC1, PRCP, PRDM14, PRDM2, PREX2, PRF1, PRG2, PRIM1, PRKAB1, PRKACA, PRKACG, PRKAG2, PRKAR2A, PRKAR2B, PRKCA, PRKCD, PRKCE, PRKCI, PRKCQ, PRKD3, PRKX, PRLR, PRNP, PROC, PROM2, PROS1, PRP4K, PRPS1, PRPSAP1, PRR15, PRR18, PRRC2C, PRSS1, PRSS12, PRSS16, PRSS2, PRSS23, PRSS8, PRXL2A, PSAT1, PSD4, PSG9, PSMA7, PSMB1, PSMB10, PSMB11, PSMB4, PSMB5, PSMB6, PSMB7, PSMB8, PSMB9, PSMC1, PSMC2, PSMC3, PSMC3IP, PSMC4, PSMC5, PSMC6, PSMD1, PSMD12, PSMD14, PSMD8, PSPN, PTAFR, PTEN, PTGDR, PTGER3, PTGER4, PTGES, PTGES2, PTGFR, PTGIS, PTGR1, PTGS1, PTGS2, PTMA, PTP4A2, PTPN1, PTPN11, PTPN13, PTPN22, PTPN6, PTPRB, PTPRR, PTS, PTX3, PUM3, PURA, PYGL, PYROXD1, R3HCC1L, RAB14, RAB2A, RAB3D, RAB4A, RAB5A, RABEP2, RAC1, RAC2, RAC3, RACGAP1, RAD17, RAD23A, RAD51AP1, RAD51B, RAD51C, RAD52, RAF1, RAI2, RAMP3, RAN, RAP2C, RAPGEF1, RARA, RARB, RASA1, RASAL2, RASD1, RB1, RBBP4, RBBP7, RBBP8, RBL1, RBL2, RBM18, RBM26, RBM4, RBM47, RBP4, RBPJL, RCC1, RCOR1, REC8, RECK, RECQL, REEP1, RELA, RELB, RELN, REPS2, RERG, RETSAT, RFC1, RFC4, RFC5, RFX4, RFXANK, RGN, RGS20, RGS6, RHBDD2, RHOA, RHOBTB3, RHOC, RHOU, RIMBP3, RIN2, RIN3, RIT2, RMND1, RMND5A, RMND5B, RNASE2, RNASE4, RNASE6, RNASE7, RNASEH1, RNASEL, RND3, RNF125, RNF141, RNF152, RNF208, RNF216, RNF38, RNFT1, ROBO1, ROBO2, ROBO3, RORA, RPA1, RPA3, RPAP1, RPE, RPF2, RPL11, RPL12, RPL13A, RPL23, RPL26L1, RPL31, RPL32, RPL36, RPL39L, RPL4, RPL9, RPN1, RPP25, RPRD1A, RPRD2, RPS11, RPS12, RPS14, RPS17, RPS2, RPS23, RPS27A, RPS4Y1, RPS5, RPS6KA1, RPS6KA3, RPS6KA4, RPS6KA6, RPS8, RPSA, RRAS, RRAS2, RRM2, RRP12, RRP1B, RSAD2, RSL1D1, RSU1, RTN4, RUFY3, RUSC2, RWDD3, RXYLT1, S100A2, S100A6, S100A8, S100B, S100P, S1PR1, SAA1, SACK1E, SACM1L, SAMD15, SAPCD2, SAR1B, SARAF, SAT1, SATB1, SCAF1, SCAMP3, SCARB2, SCD, SCHIP1, SCNN1A, SCNN1G, SCRG1, SCRN1, SCUBE2, SCYL1, SDC1, SDC2, SDC3, SDC4, SDCBP, SEC23A, SEC31A, SEC31B, SEC61A1, SEC61G, SEC62, SECTM1, SEH1L, SEL1L3, SELENOP, SELENOW, SELL, SEMA3A, SEMA3B, SEMA4C, SEMA4G, SEPTIN1, SEPTIN10, SEPTIN5, SEPTIN8, SERINC3, SERPINB1, SERPINC1, SERPINE1, SERPINH1, SERTAD1, SERTAD3, SETD1B, SF3A1, SF3A2, SFMBT1, SFN, SFRP1, SFRP2, SFRP4, SFTPB, SFXN2, SGK1, SH2B1, SH3BGRL2, SH3D19, SH3GL2, SH3KBP1, SHROOM3, SIAH2, SIGLEC5, SIGMAR1, SIRPA, SIRT3, SKAP2, SLA, SLAMF6, SLBP, SLC11A1, SLC14A2, SLC15A2, SLC15A3, SLC16A3, SLC16A4, SLC16A6, SLC16A9, SLC17A3, SLC1A1, SLC1A2, SLC1A3, SLC1A4, SLC22A23, SLC24A2, SLC25A1, SLC25A4, SLC25A45, SLC25A46, SLC25A53, SLC27A2, SLC27A4, SLC29A3, SLC2A1, SLC2A2, SLC30A5, SLC31A1, SLC34A1, SLC35A2, SLC35E2B, SLC35G1, SLC36A4, SLC38A1, SLC38A9, SLC39A8, SLC3A2, SLC40A1, SLC43A3, SLC44A3, SLC48A1, SLC4A8, SLC51B, SLC5A3, SLC60A1, SLC66A2, SLC6A2, SLC6A8, SLC71A2, SLC7A3, SLC7A5, SLC7A7, SLC9A2, SLCO2A1, SLCO4A1, SLIT2, SLITRK6, SLPI, SMAD1, SMAD3, SMAD4, SMAD5, SMARCA4, SMARCA5, SMARCD1, SMIM19, SMOC2, SMPD3, SMS, SNCG, SNRK, SNRNP200, SNRPB, SNRPD2, SNRPD3, SNTB1, SNX11, SNX6, SNX9, SOAT1, SOBP, SOCS2, SOD1, SOD2, SOD3, SORBS1, SORBS2, SORL1, SOS1, SOSTDC1, SOWAHC, SOX2, SOX4, SOX9, SP1, SP110, SPAG1, SPAG16, SPANXC, SPARC, SPATA2, SPHK1, SPINT1, SPINT2, SPMIP5, SPP1, SPRED2, SPRR1A, SPRYD4, SQLE, SRC, SRI, SRPK1, SRPK3, SRPX, SRSF10, SRSF11, SRSF5, SRSF7, SRSF8, SRSF9, SSB, SSNA1, SSR1, SSTR2, ST3GAL6, ST8SIA1, ST8SIA3, ST8SIA6, STAP1, STAR, STARD13, STAT1, STAT3, STAT5A, STC1, STC2, STIL, STK10, STK11, STK39, STK4, STMN1, STMP1, STX12, STX16, STX1A, STX4, STX5, STX6, STXBP2, SUCLA2, SUCLG2, SUPT4H1, SUSD2, SUSD4, SUSD5, SV2A, SYCP3, SYDE1, SYNE1, SYNGR2, SYNGR3, SYNJ2BP, SYT3, SYT4, SYTL5, TACR3, TAF3, TAF9, TAGLN, TAL2, TAOK2, TAP2, TARBP2, TAT, TAX1BP1, TAX1BP3, TBL1X, TBL1XR1, TBX3, TCAP, TCEA3, TCF25, TCF3, TCF4, TCF7, TCF7L1, TCP1, TDG, TEKT2, TENT5A, TERF1, TERT, TEX10, TFAP2C, TFAP4, TFEC, TFF3, TFR2, TFRC, TG, TGFA, TGFB1, TGFB3, TGFBI, TGFBR2, THAP12, THBD, THBS1, THEM5, THOC1, THSD1, TIAL1, TIAM1, TICAM1, TIMP2, TIMP3, TIPRL, TK1, TLE1, TLK2, TLR2, TLR4, TMA16, TMC6, TMED10, TMEFF1, TMEM14A, TMEM50A, TMEM59, TMOD3, TMPRSS11E, TMPRSS4, TMSB4X, TMTC2, TNF, TNFAIP2, TNFAIP3, TNFAIP6, TNFRSF10B, TNFRSF10D, TNFRSF18, TNFRSF1A, TNFRSF1B, TNFRSF21, TNFRSF25, TNFSF10, TNIP1, TNKS, TNNT1, TNPO1, TNRC6A, TNS1, TNS3, TOB2, TOP2A, TOPBP1, TOX, TOX2, TP53, TP53BP2, TPI1, TPM1, TPM2, TPM3, TPP1, TPP2, TPR, TPRG1L, TPX2, TRA2A, TRA2B, TRAF1, TRAF2, TRAF3IP3, TRAF4, TRAF6, TRAFD1, TRAP1, TRIB1, TRIM21, TRIM22, TRIM24, TRIM31, TRIM44, TRIM8, TRIM9, TRIP10, TRMT1, TRMT10A, TSC1, TSC22D3, TSC22D4, TSEN15, TSPAN17, TSPAN7, TSSC4, TUBA3D, TUBB, TUBB2A, TUBB2B, TUBB6, TUG1, TUT1, TWF1, TXK, TXN, TXNRD1, TYMS, UACA, UBC, UBE2B, UBE2E3, UBE2F, UBE2L6, UBE3A, UBTF, UCHL5, UCK2, UGCG, UGP2, UGT1A1, UGT1A8, UGT2A3, UGT2B11, UGT2B4, UHRF1, UHRF2, ULK2, UMOD, UMPS, UNC45A, UPP1, URI1, USH1C, USP1, USP13, USP14, USP2, USP21, USP39, UVRAG, VAMP5, VARS1, VARS2, VASN, VASP, VCAN, VCL, VCP, VCX, VCX2, VDAC1, VDR, VGLL4, VLDLR, VMA21, VPREB3, VPS37D, VPS45, VPS4A, VSIR, VSNL1, VWA5A, VWCE, VWF, WASF1, WDR77, WDR81, WEE1, WFS1, WIF1, WIPF1, WIPI1, WNK1, WNT4, WRAP53, WSB2, WT1, WWTR1, XAB2, XBP1, XIRP1, XPO1, XRCC6, YARS1, YBX1, YBX3, YLPM1, YWHAB, YWHAE, YWHAH, YWHAQ, YWHAZ, YY1, ZBED3, ZBTB8A, ZBTB8B, ZC3H11A, ZC3H12C, ZC3H14, ZC3H3, ZDHHC3, ZEB1, ZEB2, ZFAND5, ZFP36, ZFP36L1, ZFYVE9, ZG16, ZKSCAN1, ZMAT3, ZMIZ1, ZMYM1, ZMYM2, ZMYND19, ZNF160, ZNF180, ZNF207, ZNF217, ZNF273, ZNF292, ZNF33B, ZNF385B, ZNF449, ZNF473, ZNF496, ZNF606, ZNF607, ZNF627, ZNF641, ZNF654, ZNF711, ZNF768, ZNF862, ZSCAN21, ZWINT
